Paper: PMC8042097 (part 3 of 5)
Gene lists read by software from the paper's tables and supplementary files (Rummagene). Names were converted to human gene symbols, whatever the organism studied; row order is not kept.

Column: 41467_2021_22225_MOESM4_ESM.xlsx-Sheet1-Unnamed_252
Caption: Differential expression analysis was performed and normalized counts were generated using the DESeq**2**  Supplementary Data 2
Genes (5): CPAP, SLC25A48, ADGRE5, KCNIP4, NKAIN3

Column: 41467_2021_22225_MOESM4_ESM.xlsx-Sheet1-Unnamed_253
Caption: Differential expression analysis was performed and normalized counts were generated using the DESeq**2**  Supplementary Data 2
Genes (5): AMER2, NKAIN3, RBPJ, TGFBI, TMEM59L

Column: 41467_2021_22225_MOESM4_ESM.xlsx-Sheet1-Unnamed_254
Caption: Differential expression analysis was performed and normalized counts were generated using the DESeq**2**  Supplementary Data 2
Genes (5): RNF6, KLHL5, ZNF14, ARHGAP26, VXN

Column: 41467_2021_22225_MOESM4_ESM.xlsx-Sheet1-Unnamed_255
Caption: Differential expression analysis was performed and normalized counts were generated using the DESeq**2**  Supplementary Data 2
Genes (5): USP12, MCMDC2, RASL11B, ARHGEF37, ZNF253

Column: 41467_2021_22225_MOESM4_ESM.xlsx-Sheet1-Unnamed_256
Caption: Differential expression analysis was performed and normalized counts were generated using the DESeq**2**  Supplementary Data 2
Genes (5): ZNF682, ADGRL3, EYA1, GTF3A, GPX3

Column: 41467_2021_22225_MOESM4_ESM.xlsx-Sheet1-Unnamed_257
Caption: Differential expression analysis was performed and normalized counts were generated using the DESeq**2**  Supplementary Data 2
Genes (5): RUFY3, ZNF626, TENM2, RFC3, PMP2

Column: 41467_2021_22225_MOESM4_ESM.xlsx-Sheet1-Unnamed_258
Caption: Differential expression analysis was performed and normalized counts were generated using the DESeq**2**  Supplementary Data 2
Genes (5): NCALD, ZNF714, COL23A1, NUDT15, CNOT6L

Column: 41467_2021_22225_MOESM4_ESM.xlsx-Sheet1-Unnamed_260
Caption: Differential expression analysis was performed and normalized counts were generated using the DESeq**2**  Supplementary Data 2
Genes (5): HAS2, SCD5, FOXF2, DPY19L3, PHF11

Column: 41467_2021_22225_MOESM4_ESM.xlsx-Sheet1-Unnamed_261
Caption: Differential expression analysis was performed and normalized counts were generated using the DESeq**2**  Supplementary Data 2
Genes (5): PPM1K, FAM124A, ADCY8, HLA-B, ZNF260

Column: 41467_2021_22225_MOESM4_ESM.xlsx-Sheet1-Unnamed_262
Caption: Differential expression analysis was performed and normalized counts were generated using the DESeq**2**  Supplementary Data 2
Genes (5): ITPR3, CXXC4, IL33, ZNF569, DHRS12

Column: 41467_2021_22225_MOESM4_ESM.xlsx-Sheet1-Unnamed_263
Caption: Differential expression analysis was performed and normalized counts were generated using the DESeq**2**  Supplementary Data 2
Genes (5): ADAMTSL1, TMEM272, PPP1R14A, SCUBE3, TET2

Column: 41467_2021_22225_MOESM4_ESM.xlsx-Sheet1-Unnamed_264
Caption: Differential expression analysis was performed and normalized counts were generated using the DESeq**2**  Supplementary Data 2
Genes (5): UGT8, CNTFR, CDKN1A, ZNF225, KLF5

Column: 41467_2021_22225_MOESM4_ESM.xlsx-Sheet1-Unnamed_266
Caption: Differential expression analysis was performed and normalized counts were generated using the DESeq**2**  Supplementary Data 2
Genes (5): RUNX2, DOCK9, NINJ1, ZNF827, ZNF235

Column: 41467_2021_22225_MOESM4_ESM.xlsx-Sheet1-Unnamed_267
Caption: Differential expression analysis was performed and normalized counts were generated using the DESeq**2**  Supplementary Data 2
Genes (5): LPAR1, ZNF112, ENPP5, CLYBL, PRSS48

Column: 41467_2021_22225_MOESM4_ESM.xlsx-Sheet1-Unnamed_268
Caption: Differential expression analysis was performed and normalized counts were generated using the DESeq**2**  Supplementary Data 2
Genes (5): TNC, ZNF285, TRIM2, TUBGCP3, RCAN2

Column: 41467_2021_22225_MOESM4_ESM.xlsx-Sheet1-Unnamed_271
Caption: Differential expression analysis was performed and normalized counts were generated using the DESeq**2**  Supplementary Data 2
Genes (5): GLRB, RASA3, ZNF528, ANOS1, ENPP1

Column: 41467_2021_22225_MOESM4_ESM.xlsx-Sheet1-Unnamed_273
Caption: Differential expression analysis was performed and normalized counts were generated using the DESeq**2**  Supplementary Data 2
Genes (5): MAGEE2, CPE, ZNF606, OXA1L, IL20RA

Column: 41467_2021_22225_MOESM4_ESM.xlsx-Sheet1-Unnamed_275
Caption: Differential expression analysis was performed and normalized counts were generated using the DESeq**2**  Supplementary Data 2
Genes (5): SH3RF1, FAM133A, ADAM17, PCK2, SYNJ2

Column: 41467_2021_22225_MOESM4_ESM.xlsx-Sheet1-Unnamed_277
Caption: Differential expression analysis was performed and normalized counts were generated using the DESeq**2**  Supplementary Data 2
Genes (5): PRR18, IPO4, KCNE5, SDC1, SCRG1

Column: 41467_2021_22225_MOESM4_ESM.xlsx-Sheet1-Unnamed_278
Caption: Differential expression analysis was performed and normalized counts were generated using the DESeq**2**  Supplementary Data 2
Genes (5): IL13RA2, NYNRIN, WDCP, HAND2, RNASET2

Column: 41467_2021_22225_MOESM4_ESM.xlsx-Sheet1-Unnamed_281
Caption: Differential expression analysis was performed and normalized counts were generated using the DESeq**2**  Supplementary Data 2
Genes (5): BAZ1A, SPCS3, EPAS1, ARHGEF6, CPVL

Column: 41467_2021_22225_MOESM4_ESM.xlsx-Sheet1-Unnamed_282
Caption: Differential expression analysis was performed and normalized counts were generated using the DESeq**2**  Supplementary Data 2
Genes (5): SOCS5, CHN2, ENPP6, RPS29, SLITRK2

Column: 41467_2021_22225_MOESM5_ESM.xlsx-Sheet1-Unnamed_1
Caption: in vivo (Fig. 1b, c, Supplementary Fig. 1a–e, Supplementary Table 1 and Supplementary data 1–**3**)  Supplementary Data 3
Genes (13): BCL11A, KHK, PRR5L, ABCD2, IAH1, ADAP1, LMTK1, CPXM1, GADD45GIP1, L2HGDH, CDH9, ABI3BP, MYL9

Column: 41467_2021_22225_MOESM5_ESM.xlsx-Sheet1-Unnamed_2
Caption: in vivo (Fig. 1b, c, Supplementary Fig. 1a–e, Supplementary Table 1 and Supplementary data 1–**3**)  Supplementary Data 3
Genes (13): ATP10B, GABRA5, ASIC2, ACBD7, SLC35F2, FZD9, INA, CHL1, CTSA, PDK3, ABCA8, MOBP, B4GALT1

Column: 41467_2021_22225_MOESM5_ESM.xlsx-Sheet1-Unnamed_3
Caption: in vivo (Fig. 1b, c, Supplementary Fig. 1a–e, Supplementary Table 1 and Supplementary data 1–**3**)  Supplementary Data 3
Genes (13): MOBP, PLTP, CDK6, NRTN, JAM3, KCNIP3, ACSBG1, ACTN1, VSTM2A, ABHD12B, BCL2A1, BAZ1A, SERPINB6

Column: 41467_2021_22225_MOESM5_ESM.xlsx-Sheet1-Unnamed_4
Caption: in vivo (Fig. 1b, c, Supplementary Fig. 1a–e, Supplementary Table 1 and Supplementary data 1–**3**)  Supplementary Data 3
Genes (13): GABRA3, PLTP, ACSL6, SPECC1, ACTN2, SGSM1, C8orf58, AGAP1, RAB26, CTSB, IL12RB1, UNC93B1, BMPR1B

Column: 41467_2021_22225_MOESM5_ESM.xlsx-Sheet1-Unnamed_5
Caption: in vivo (Fig. 1b, c, Supplementary Fig. 1a–e, Supplementary Table 1 and Supplementary data 1–**3**)  Supplementary Data 3
Genes (13): RPS6KA5, TIAM1, AGMO, TGIF2, EHD4, PDGFA, ACSS1, RASGEF1C, DIO2, C1QL2, ADAMTS6, TYRO3, B3GALT5

Column: 41467_2021_22225_MOESM5_ESM.xlsx-Sheet1-Unnamed_6
Caption: in vivo (Fig. 1b, c, Supplementary Fig. 1a–e, Supplementary Table 1 and Supplementary data 1–**3**)  Supplementary Data 3
Genes (12): TRIP13, RDH10, PRIMA1, KIAA1671, ALOX5, ADARB1, SLC7A11, TSPAN4, ADCY2, CLVS2, PDLIM2, ELMOD1

Column: 41467_2021_22225_MOESM5_ESM.xlsx-Sheet1-Unnamed_7
Caption: in vivo (Fig. 1b, c, Supplementary Fig. 1a–e, Supplementary Table 1 and Supplementary data 1–**3**)  Supplementary Data 3
Genes (13): ADCY8, OLFML1, ALDH1A3, NKAIN2, PPP1R14A, PDLIM2, TAGAP, TRAF4, FZD5, ADARB2, HSPA12A, KCNS2, TAGLN

Column: 41467_2021_22225_MOESM5_ESM.xlsx-Sheet1-Unnamed_8
Caption: in vivo (Fig. 1b, c, Supplementary Fig. 1a–e, Supplementary Table 1 and Supplementary data 1–**3**)  Supplementary Data 3
Genes (13): IL17D, ATP10B, BTBD16, ACTL6B, CLIC1, ANGPTL2, RAB33A, HSPG2, ADCYAP1, TIMP4, SLC39A8, ARHGEF6, ADCYAP1R1

Column: 41467_2021_22225_MOESM5_ESM.xlsx-Sheet1-Unnamed_9
Caption: in vivo (Fig. 1b, c, Supplementary Fig. 1a–e, Supplementary Table 1 and Supplementary data 1–**3**)  Supplementary Data 3
Genes (13): CNN2, ANKRD18A, ADRA2A, LAMA2, DISP2, PRR18, BAIAP3, ARX, BACE2, HSDL2, ADHFE1, RFFL, GALNT10

Column: 41467_2021_22225_MOESM5_ESM.xlsx-Sheet1-Unnamed_10
Caption: in vivo (Fig. 1b, c, Supplementary Fig. 1a–e, Supplementary Table 1 and Supplementary data 1–**3**)  Supplementary Data 3
Genes (13): ARHGAP11A, NEURL1, LGI2, PI4K2B, TMPRSS5, AFF2, TNS1, NINJ1, MYO5A, ADORA2B, RHPN2, EGFR, MYT1L

Column: 41467_2021_22225_MOESM5_ESM.xlsx-Sheet1-Unnamed_11
Caption: in vivo (Fig. 1b, c, Supplementary Fig. 1a–e, Supplementary Table 1 and Supplementary data 1–**3**)  Supplementary Data 3
Genes (12): SLC24A2, KIAA1958, PCDH18, ARHGAP11B, CYS1, CELSR3, IL17RA, AFF3, ARHGEF10, LGR4, CCDC13, AGT

Column: 41467_2021_22225_MOESM5_ESM.xlsx-Sheet1-Unnamed_12
Caption: in vivo (Fig. 1b, c, Supplementary Fig. 1a–e, Supplementary Table 1 and Supplementary data 1–**3**)  Supplementary Data 3
Genes (13): ONECUT2, IRAK2, AKAP5, ARHGEF37, GPR17, SLC7A1, PDE10A, TMEM278, PLEKHA7, CCDC34, TYRO3, AK4, GPRIN2

Column: 41467_2021_22225_MOESM5_ESM.xlsx-Sheet1-Unnamed_13
Caption: in vivo (Fig. 1b, c, Supplementary Fig. 1a–e, Supplementary Table 1 and Supplementary data 1–**3**)  Supplementary Data 3
Genes (13): RELN, C1QA, DOK1, PLCXD1, ALDH1A1, PPFIBP2, CYP3A5, DAPK2, ANKRD30BL, GRHL1, PLXNB3, CEBPD, ASPA

Column: 41467_2021_22225_MOESM5_ESM.xlsx-Sheet1-Unnamed_14
Caption: in vivo (Fig. 1b, c, Supplementary Fig. 1a–e, Supplementary Table 1 and Supplementary data 1–**3**)  Supplementary Data 3
Genes (12): KLHDC8B, CYP3A7-CYP3A51P, FBP1, CHRNA7, ALDH7A1, NINJ2, GRIA3, CRTAC1, POMC, ANKRD34A, TPPP, ATP10B

Column: 41467_2021_22225_MOESM5_ESM.xlsx-Sheet1-Unnamed_15
Caption: in vivo (Fig. 1b, c, Supplementary Fig. 1a–e, Supplementary Table 1 and Supplementary data 1–**3**)  Supplementary Data 3
Genes (13): MATN1, ATP6V0A4, FNDC1, CYP3A7, TAGAP, GRHL1, CELF4, ANGPTL4, HS3ST1, ANKRD6, FLT1, PAK3, AMOT

Column: 41467_2021_22225_MOESM5_ESM.xlsx-Sheet1-Unnamed_16
Caption: in vivo (Fig. 1b, c, Supplementary Fig. 1a–e, Supplementary Table 1 and Supplementary data 1–**3**)  Supplementary Data 3
Genes (13): ANKDD1A, PTTG1, EFNA5, ANGPTL4, AZGP1, KANK3, TMBIM1, CCNB1, CDH19, PLAU, CYP3A4, ARHGAP20, TM6SF1

Column: 41467_2021_22225_MOESM5_ESM.xlsx-Sheet1-Unnamed_17
Caption: in vivo (Fig. 1b, c, Supplementary Fig. 1a–e, Supplementary Table 1 and Supplementary data 1–**3**)  Supplementary Data 3
Genes (11): ALDH1B1, KCNE4, BID, MICALL1, LAMA4, RNASE4, B3GNT7, PER3, ARHGEF25, KCNJ2, IL12RB1

Column: 41467_2021_22225_MOESM5_ESM.xlsx-Sheet1-Unnamed_18
Caption: in vivo (Fig. 1b, c, Supplementary Fig. 1a–e, Supplementary Table 1 and Supplementary data 1–**3**)  Supplementary Data 3
Genes (12): UGT8, NRSN2, ARL9, DCT, MAPK4, MAST4, B3GALT5, IQSEC3, BCHE, ALDH3B1, ARHGEF26, C1QB

Column: 41467_2021_22225_MOESM5_ESM.xlsx-Sheet1-Unnamed_19
Caption: in vivo (Fig. 1b, c, Supplementary Fig. 1a–e, Supplementary Table 1 and Supplementary data 1–**3**)  Supplementary Data 3
Genes (12): SH3GL3, SLC35F2, DYNC1I1, EGFR, SLC46A1, BEST3, BMP2, ANK3, GNG11, BMAL2, PCDH15, CCBE1

Column: 41467_2021_22225_MOESM5_ESM.xlsx-Sheet1-Unnamed_20
Caption: in vivo (Fig. 1b, c, Supplementary Fig. 1a–e, Supplementary Table 1 and Supplementary data 1–**3**)  Supplementary Data 3
Genes (13): ARX, ATP8B1, ASRGL1, TLCD3A, ARHGAP25, TMOD1, PDK4, BLM, TCIRG1, TYROBP, NAP1L2, IRAK2, MREG

Column: 41467_2021_22225_MOESM5_ESM.xlsx-Sheet1-Unnamed_21
Caption: in vivo (Fig. 1b, c, Supplementary Fig. 1a–e, Supplementary Table 1 and Supplementary data 1–**3**)  Supplementary Data 3
Genes (13): PNP, SCN3B, ASXL3, CA2, DOC2B, MTMR7, HPS4, C10orf90, SLC5A11, GPR146, DUSP7, ATP13A4, ENPP3

Column: 41467_2021_22225_MOESM5_ESM.xlsx-Sheet1-Unnamed_22
Caption: in vivo (Fig. 1b, c, Supplementary Fig. 1a–e, Supplementary Table 1 and Supplementary data 1–**3**)  Supplementary Data 3
Genes (12): SLC26A6, SLC6A7, MYRF, ATP1A3, C1QC, RIT2, CLMN, TUBB6, SNX30, SLC7A2, GJC3, B3GALT1

Column: 41467_2021_22225_MOESM5_ESM.xlsx-Sheet1-Unnamed_23
Caption: in vivo (Fig. 1b, c, Supplementary Fig. 1a–e, Supplementary Table 1 and Supplementary data 1–**3**)  Supplementary Data 3
Genes (13): YPEL4, ASPA, BBOX1, FAH, LRFN5, SFT2D1, FAM222A, WDR81, RORA, ATP8A2, ARHGEF10, KIF20A, NFKB1

Column: 41467_2021_22225_MOESM5_ESM.xlsx-Sheet1-Unnamed_24
Caption: in vivo (Fig. 1b, c, Supplementary Fig. 1a–e, Supplementary Table 1 and Supplementary data 1–**3**)  Supplementary Data 3
Genes (13): ERLN, NFIL3, ADAMTSL3, TPBG, B4GALNT1, TSPAN17, LOXL3, SRD5A1, DACT1, BCAN, ABCD1, ARRDC2, RASD1

Column: 41467_2021_22225_MOESM5_ESM.xlsx-Sheet1-Unnamed_25
Caption: in vivo (Fig. 1b, c, Supplementary Fig. 1a–e, Supplementary Table 1 and Supplementary data 1–**3**)  Supplementary Data 3
Genes (13): WNK2, NANOS1, CFAP126, SEC14L5, BDH2, ST8SIA4, ADARB2, PLCD4, NCR3LG1, HADH, KIF16B, TTLL7, SRXN1

Column: 41467_2021_22225_MOESM5_ESM.xlsx-Sheet1-Unnamed_26
Caption: in vivo (Fig. 1b, c, Supplementary Fig. 1a–e, Supplementary Table 1 and Supplementary data 1–**3**)  Supplementary Data 3
Genes (12): BMP7, CABLES1, PLEKHA8, CST3, BCL11A, ADARB2, C1QA, TMEM51, PON2, LEF1, VWA5A, MYO1D

Column: 41467_2021_22225_MOESM5_ESM.xlsx-Sheet1-Unnamed_27
Caption: in vivo (Fig. 1b, c, Supplementary Fig. 1a–e, Supplementary Table 1 and Supplementary data 1–**3**)  Supplementary Data 3
Genes (13): BCL11B, BMPR1B, CEBPA, NFKB2, HHATL, EML1, PCOLCE, AKR1B10, CCDC89, C21orf91, PCDH15, TTR, RAP1GDS1

Column: 41467_2021_22225_MOESM5_ESM.xlsx-Sheet1-Unnamed_28
Caption: in vivo (Fig. 1b, c, Supplementary Fig. 1a–e, Supplementary Table 1 and Supplementary data 1–**3**)  Supplementary Data 3
Genes (12): NINJ1, CCDC120, BEND4, TMEM200A, GPR62, VAMP8, WWC1, LTBP4, NTSR1, C1S, CYP3A43, ADI1

Column: 41467_2021_22225_MOESM5_ESM.xlsx-Sheet1-Unnamed_29
Caption: in vivo (Fig. 1b, c, Supplementary Fig. 1a–e, Supplementary Table 1 and Supplementary data 1–**3**)  Supplementary Data 3
Genes (13): BSCL2, CGNL1, DICER1, SMTN, RRM2, GNG8, SLC44A1, SYNGR3, PARP12, IFITM2, MTUS1, C2orf72, AOPEP

Column: 41467_2021_22225_MOESM5_ESM.xlsx-Sheet1-Unnamed_30
Caption: in vivo (Fig. 1b, c, Supplementary Fig. 1a–e, Supplementary Table 1 and Supplementary data 1–**3**)  Supplementary Data 3
Genes (13): LARP6, IFITM1, MYO6, C1QC, ACTL6B, RAB27B, CA14, UST, CABLES1, TNFAIP6, BSN, FZD4, SCG2

Column: 41467_2021_22225_MOESM5_ESM.xlsx-Sheet1-Unnamed_31
Caption: in vivo (Fig. 1b, c, Supplementary Fig. 1a–e, Supplementary Table 1 and Supplementary data 1–**3**)  Supplementary Data 3
Genes (13): RBL1, TM6SF1, ABTB3, CTSD, SLC25A18, ALOX5AP, CACHD1, DCT, H4C9, PRKCZ, CACNG5, IFITM3, CHGB

Column: 41467_2021_22225_MOESM5_ESM.xlsx-Sheet1-Unnamed_32
Caption: in vivo (Fig. 1b, c, Supplementary Fig. 1a–e, Supplementary Table 1 and Supplementary data 1–**3**)  Supplementary Data 3
Genes (13): SFT2D3, MYT1L, CACNB2, CALCRL, LHFPL3, KCND1, GAD1, KIAA1549L, MCM6, GCAT, PLCD4, SPMAP1, S100B

Column: 41467_2021_22225_MOESM5_ESM.xlsx-Sheet1-Unnamed_33
Caption: in vivo (Fig. 1b, c, Supplementary Fig. 1a–e, Supplementary Table 1 and Supplementary data 1–**3**)  Supplementary Data 3
Genes (13): LGMN, ADAMTS4, B4GALNT4, GPR62, CARNS1, FZD4, MAN1A1, CRYBB1, NOL4, CADM1, AFF1, TRPC4, ANAPC15

Column: 41467_2021_22225_MOESM5_ESM.xlsx-Sheet1-Unnamed_34
Caption: in vivo (Fig. 1b, c, Supplementary Fig. 1a–e, Supplementary Table 1 and Supplementary data 1–**3**)  Supplementary Data 3
Genes (13): PAQR8, GAS1, BARX2, CAMTA1, SEMA3D, TSPAN17, CCDC150, RAB3C, JHY, CADM3, TRAK2, C2orf69, GPC6

Column: 41467_2021_22225_MOESM5_ESM.xlsx-Sheet1-Unnamed_35
Caption: in vivo (Fig. 1b, c, Supplementary Fig. 1a–e, Supplementary Table 1 and Supplementary data 1–**3**)  Supplementary Data 3
Genes (12): NCAPH, FZD7, PPP1R16B, MPEG1, CAMK2G, SLC1A3, MYO1D, CCDC77, C11orf87, EHD4, ACYP1, DOCK5

Column: 41467_2021_22225_MOESM5_ESM.xlsx-Sheet1-Unnamed_36
Caption: in vivo (Fig. 1b, c, Supplementary Fig. 1a–e, Supplementary Table 1 and Supplementary data 1–**3**)  Supplementary Data 3
Genes (13): EMX2, C1orf115, MOXD1, SORCS1, GABRG2, RGS19, CCNE2, CAMKMT, DNAJB2, SPOCK3, NRP2, ARVCF, CNN2

Column: 41467_2021_22225_MOESM5_ESM.xlsx-Sheet1-Unnamed_37
Caption: in vivo (Fig. 1b, c, Supplementary Fig. 1a–e, Supplementary Table 1 and Supplementary data 1–**3**)  Supplementary Data 3
Genes (13): ADSS1, CD22, FOXD1, COLEC11, VTN, PRIMA1, SYT4, HES5, ERICH3, MAG, CBS, MPEG1, PLD4

Column: 41467_2021_22225_MOESM5_ESM.xlsx-Sheet1-Unnamed_38
Caption: in vivo (Fig. 1b, c, Supplementary Fig. 1a–e, Supplementary Table 1 and Supplementary data 1–**3**)  Supplementary Data 3
Genes (13): CDH20, RIMS1, TOX, NPY, PLCH2, CLGN, SLC7A8, CSMD1, CDCA7L, PREX2, GAMT, C1orf53, PEX5L

Column: 41467_2021_22225_MOESM5_ESM.xlsx-Sheet1-Unnamed_39
Caption: in vivo (Fig. 1b, c, Supplementary Fig. 1a–e, Supplementary Table 1 and Supplementary data 1–**3**)  Supplementary Data 3
Genes (13): MOG, ADORA2B, SERPINF1, FOXO1, CDH1, EPCAM, TMPRSS5, CDO1, CFAP206, PCDHAC2, CNTN6, FKBP5, PRKAG2

Column: 41467_2021_22225_MOESM5_ESM.xlsx-Sheet1-Unnamed_40
Caption: in vivo (Fig. 1b, c, Supplementary Fig. 1a–e, Supplementary Table 1 and Supplementary data 1–**3**)  Supplementary Data 3
Genes (13): SH3KBP1, FXYD7, SDHAF4, CDH19, GPRIN1, TNFRSF12A, TSPAN15, FAM178B, CAPN3, CCL18, CDS1, TPD52L1, FREM2

Column: 41467_2021_22225_MOESM5_ESM.xlsx-Sheet1-Unnamed_41
Caption: in vivo (Fig. 1b, c, Supplementary Fig. 1a–e, Supplementary Table 1 and Supplementary data 1–**3**)  Supplementary Data 3
Genes (13): CDKN1C, MYO1C, FXYD1, TMEM151A, CERS1, TEX47, SCG2, CCL3, MOSPD1, KCNIP4, MTM1, UGT8, GPR15

Column: 41467_2021_22225_MOESM5_ESM.xlsx-Sheet1-Unnamed_42
Caption: in vivo (Fig. 1b, c, Supplementary Fig. 1a–e, Supplementary Table 1 and Supplementary data 1–**3**)  Supplementary Data 3
Genes (13): MAL2, ENPP2, ENPP6, FAM110A, CDKN2C, CCL3L1, CHI3L1, HEY2, BID, HK2, SEMA4F, C8orf34, JPH1

Column: 41467_2021_22225_MOESM5_ESM.xlsx-Sheet1-Unnamed_43
Caption: in vivo (Fig. 1b, c, Supplementary Fig. 1a–e, Supplementary Table 1 and Supplementary data 1–**3**)  Supplementary Data 3
Genes (13): CHRDL1, H1-4, FA2H, NAPB, SKP2, CCL3L3, ACAT2, GPR26, NAGPA, TCIM, CHST8, CERCAM, ADORA2B

Column: 41467_2021_22225_MOESM5_ESM.xlsx-Sheet1-Unnamed_44
Caption: in vivo (Fig. 1b, c, Supplementary Fig. 1a–e, Supplementary Table 1 and Supplementary data 1–**3**)  Supplementary Data 3
Genes (13): PPP1R14A, HRH1, PIERCE1, SEZ6L, ELOVL7, CHST10, ACSS2, CHAD, DCX, TEKTIP1, IGSF1, ITGA4, UBE2C

Column: 41467_2021_22225_MOESM5_ESM.xlsx-Sheet1-Unnamed_45
Caption: in vivo (Fig. 1b, c, Supplementary Fig. 1a–e, Supplementary Table 1 and Supplementary data 1–**3**)  Supplementary Data 3
Genes (13): UNC5A, NT5E, CCL18, VPS37A, CACNA1C, PHKA1, USP18, CKB, IGF2, MYO1B, XRCC3, CLCA4, TF

Column: 41467_2021_22225_MOESM5_ESM.xlsx-Sheet1-Unnamed_46
Caption: in vivo (Fig. 1b, c, Supplementary Fig. 1a–e, Supplementary Table 1 and Supplementary data 1–**3**)  Supplementary Data 3
Genes (12): DUSP4, ISYNA1, LFNG, ANLN, CLDN11, HS3ST1, CCL3, ZDHHC9, CLDN10, H2AC4, SLC7A2, CACNA1D

Column: 41467_2021_22225_MOESM5_ESM.xlsx-Sheet1-Unnamed_47
Caption: in vivo (Fig. 1b, c, Supplementary Fig. 1a–e, Supplementary Table 1 and Supplementary data 1–**3**)  Supplementary Data 3
Genes (13): RAB3C, SLC14A1, CLMN, BCL2, PLXNB3, GSTO2, SLPI, BDNF, DUSP15, CMYA5, CCL3L1, CXCL12, CACNA1E

Column: 41467_2021_22225_MOESM5_ESM.xlsx-Sheet1-Unnamed_48
Caption: in vivo (Fig. 1b, c, Supplementary Fig. 1a–e, Supplementary Table 1 and Supplementary data 1–**3**)  Supplementary Data 3
Genes (13): CPNE6, TMEM117, CACNA2D3, CCL3L3, VAMP5, HCN2, WDFY1, TBR1, CMTM5, LANCL2, H3C2, ITGA8, UBASH3B

Column: 41467_2021_22225_MOESM5_ESM.xlsx-Sheet1-Unnamed_49
Caption: in vivo (Fig. 1b, c, Supplementary Fig. 1a–e, Supplementary Table 1 and Supplementary data 1–**3**)  Supplementary Data 3
Genes (13): SRPK3, RBMS1, SRCIN1, PCSK2, BACE2, CNTN2, SIPA1, CTSC, CALN1, SP7, CRB1, SLC22A3, PFKFB3

Column: 41467_2021_22225_MOESM5_ESM.xlsx-Sheet1-Unnamed_50
Caption: in vivo (Fig. 1b, c, Supplementary Fig. 1a–e, Supplementary Table 1 and Supplementary data 1–**3**)  Supplementary Data 3
Genes (13): COL4A5, DAPK2, CAMK2A, ERC2, SLCO3A1, SLC7A10, GAL3ST4, CDC25B, LPAR1, CSPG5, VWA1, VPS13C, KCTD4

Column: 41467_2021_22225_MOESM5_ESM.xlsx-Sheet1-Unnamed_51
Caption: in vivo (Fig. 1b, c, Supplementary Fig. 1a–e, Supplementary Table 1 and Supplementary data 1–**3**)  Supplementary Data 3
Genes (13): PIGA, SLCO5A1, TNNI1, MKRN3, TREX1, SHISA4, CTH, CAMKV, KCNIP2, LYPD6, LAPTM5, ANKRD44, COL9A3

Column: 41467_2021_22225_MOESM5_ESM.xlsx-Sheet1-Unnamed_52
Caption: in vivo (Fig. 1b, c, Supplementary Fig. 1a–e, Supplementary Table 1 and Supplementary data 1–**3**)  Supplementary Data 3
Genes (13): NMRAL1, SORCS3, SLK, RFTN1, CPOX, NINJ2, SYT7, COL1A2, SERPINF1, CCRL2, CAPSL, CTNNA2, ISL1

Column: 41467_2021_22225_MOESM5_ESM.xlsx-Sheet1-Unnamed_53
Caption: in vivo (Fig. 1b, c, Supplementary Fig. 1a–e, Supplementary Table 1 and Supplementary data 1–**3**)  Supplementary Data 3
Genes (13): EGFLAM, LRRTM4, CYP2J2, NKAIN1, CASQ1, DOCK10, CREB3, TCFL5, CRACDL, LST1, RASSF4, LHFPL6, ABCC4

Column: 41467_2021_22225_MOESM5_ESM.xlsx-Sheet1-Unnamed_54
Caption: in vivo (Fig. 1b, c, Supplementary Fig. 1a–e, Supplementary Table 1 and Supplementary data 1–**3**)  Supplementary Data 3
Genes (13): DTX4, CMTM5, RENBP, ITGB3, CREB5, VGF, GJE1, CBLN2, NPAT, VASN, ZNF618, DAPK1, NUCB2

Column: 41467_2021_22225_MOESM5_ESM.xlsx-Sheet1-Unnamed_55
Caption: in vivo (Fig. 1b, c, Supplementary Fig. 1a–e, Supplementary Table 1 and Supplementary data 1–**3**)  Supplementary Data 3
Genes (12): ZDBF2, CRISPLD2, GDA, RGS10, MATN1, MYCBP, CCDC152, TTC12, CAPN5, CDK1, EFHD1, LDB3

Column: 41467_2021_22225_MOESM5_ESM.xlsx-Sheet1-Unnamed_56
Caption: in vivo (Fig. 1b, c, Supplementary Fig. 1a–e, Supplementary Table 1 and Supplementary data 1–**3**)  Supplementary Data 3
Genes (13): SOSTDC1, TYROBP, LUZP1, THSD7B, MYT1, LTBP1, EMILIN2, ERBB3, DCHS2, CTNNA3, DRC2, PHLDA3, LHFPL3

Column: 41467_2021_22225_MOESM5_ESM.xlsx-Sheet1-Unnamed_57
Caption: in vivo (Fig. 1b, c, Supplementary Fig. 1a–e, Supplementary Table 1 and Supplementary data 1–**3**)  Supplementary Data 3
Genes (12): DIO2, CREG2, CCDC85A, TNNC1, CTHRC1, PLEKHB1, SASS6, CLN8, L1CAM, CA14, C4A, AQP11

Column: 41467_2021_22225_MOESM5_ESM.xlsx-Sheet1-Unnamed_58
Caption: in vivo (Fig. 1b, c, Supplementary Fig. 1a–e, Supplementary Table 1 and Supplementary data 1–**3**)  Supplementary Data 3
Genes (13): IQSEC3, SLC32A1, CA8, FBXO36, OPRL1, CCNA1, AIF1, SRGN, SANBR, DOCK1, GAB3, JOSD2, RADX

Column: 41467_2021_22225_MOESM5_ESM.xlsx-Sheet1-Unnamed_59
Caption: in vivo (Fig. 1b, c, Supplementary Fig. 1a–e, Supplementary Table 1 and Supplementary data 1–**3**)  Supplementary Data 3
Genes (13): CYP27A1, GRM2, ADK, SFMBT2, CYB5R2, GPC6, S1PR5, TMEFF2, DOCK7, CD24, CCL4, CLVS1, ETS1

Column: 41467_2021_22225_MOESM5_ESM.xlsx-Sheet1-Unnamed_60
Caption: in vivo (Fig. 1b, c, Supplementary Fig. 1a–e, Supplementary Table 1 and Supplementary data 1–**3**)  Supplementary Data 3
Genes (13): ELAVL2, B4GALNT4, DAPK2, CDH8, DOK5, PALLD, WNT7A, CCL4L2, PACS2, MYT1, ADO, RAB37, KIF5C

Column: 41467_2021_22225_MOESM5_ESM.xlsx-Sheet1-Unnamed_61
Caption: in vivo (Fig. 1b, c, Supplementary Fig. 1a–e, Supplementary Table 1 and Supplementary data 1–**3**)  Supplementary Data 3
Genes (13): GJA1, BNIP5, CDKN3, GAL3ST1, CLXN, DAPL1, SOX9, PLXDC2, EFEMP1, GNG13, ADM, DEF6, GRID2IP

Column: 41467_2021_22225_MOESM5_ESM.xlsx-Sheet1-Unnamed_62
Caption: in vivo (Fig. 1b, c, Supplementary Fig. 1a–e, Supplementary Table 1 and Supplementary data 1–**3**)  Supplementary Data 3
Genes (13): MFNG, ST8SIA3, CSPG4, SNTA1, CORO1C, SYNGR2, EFR3B, SLIT3, DHFR, KLK6, CELF3, NCAPH, SLC9A5

Column: 41467_2021_22225_MOESM5_ESM.xlsx-Sheet1-Unnamed_63
Caption: in vivo (Fig. 1b, c, Supplementary Fig. 1a–e, Supplementary Table 1 and Supplementary data 1–**3**)  Supplementary Data 3
Genes (13): CDS1, KLF10, E2F8, ADAMTS2, VTN, HSPB1, EGFR, CELF4, TPPP3, NMI, SDF2L1, DLL1, ST18

Column: 41467_2021_22225_MOESM5_ESM.xlsx-Sheet1-Unnamed_64
Caption: in vivo (Fig. 1b, c, Supplementary Fig. 1a–e, Supplementary Table 1 and Supplementary data 1–**3**)  Supplementary Data 3
Genes (13): DMRT2, YPEL2, HDHD2, CELF5, PPP1R3G, PACS2, ABHD8, LCP1, SYNPR, EGLN3, TGFB3, C1orf54, TACC3

Column: 41467_2021_22225_MOESM5_ESM.xlsx-Sheet1-Unnamed_65
Caption: in vivo (Fig. 1b, c, Supplementary Fig. 1a–e, Supplementary Table 1 and Supplementary data 1–**3**)  Supplementary Data 3
Genes (13): SLC25A34, PHLDB1, RAPGEF4, NPTXR, DUSP2, DYSF, SMTNL2, CCKBR, CMTM7, ELOVL2, CACNA1C, COL20A1, CES4A

Column: 41467_2021_22225_MOESM5_ESM.xlsx-Sheet1-Unnamed_66
Caption: in vivo (Fig. 1b, c, Supplementary Fig. 1a–e, Supplementary Table 1 and Supplementary data 1–**3**)  Supplementary Data 3
Genes (13): SLC4A4, CLDN14, REM2, CASP6, DMRTA1, EFS, ADSS1, SMAD3, GRP, LITAF, MATN4, EMX2, CHRM3

Column: 41467_2021_22225_MOESM5_ESM.xlsx-Sheet1-Unnamed_67
Caption: in vivo (Fig. 1b, c, Supplementary Fig. 1a–e, Supplementary Table 1 and Supplementary data 1–**3**)  Supplementary Data 3
Genes (12): METRN, SLITRK1, CHRNA7, LGI3, SLC8A1, RBMS1, DLC1, HPS5, ITGB4, ENPP6, S100A3, SV2B

Column: 41467_2021_22225_MOESM5_ESM.xlsx-Sheet1-Unnamed_68
Caption: in vivo (Fig. 1b, c, Supplementary Fig. 1a–e, Supplementary Table 1 and Supplementary data 1–**3**)  Supplementary Data 3
Genes (13): NPNT, ENHO, CHST9, DHRS3, CDC42EP2, CACNA2D3, INF2, TRIM25, ERBB3, KIF13B, STING1, C5orf34, KCND2

Column: 41467_2021_22225_MOESM5_ESM.xlsx-Sheet1-Unnamed_69
Caption: in vivo (Fig. 1b, c, Supplementary Fig. 1a–e, Supplementary Table 1 and Supplementary data 1–**3**)  Supplementary Data 3
Genes (13): SLC1A6, TMEM141, DTNA, VIT, SYTL2, NMRAL1, LRFN5, ENPP5, RASIP1, RAB43, CLGN, FA2H, RUSC2

Column: 41467_2021_22225_MOESM5_ESM.xlsx-Sheet1-Unnamed_70
Caption: in vivo (Fig. 1b, c, Supplementary Fig. 1a–e, Supplementary Table 1 and Supplementary data 1–**3**)  Supplementary Data 3
Genes (13): CLSTN2, KCNK13, APLP1, DOCK5, EPHB1, FAM124A, NTPCR, ZNF609, DCPS, IER3, DKK3, CBLN2, CACNA2D2

Column: 41467_2021_22225_MOESM5_ESM.xlsx-Sheet1-Unnamed_71
Caption: in vivo (Fig. 1b, c, Supplementary Fig. 1a–e, Supplementary Table 1 and Supplementary data 1–**3**)  Supplementary Data 3
Genes (13): COL27A1, ZDHHC22, RUFY2, FGF9, EPHX2, TGFBI, SOX10, MAPK8IP1, TBC1D10A, PDE8A, CLVS1, SDC1, FAM131B

Column: 41467_2021_22225_MOESM5_ESM.xlsx-Sheet1-Unnamed_72
Caption: in vivo (Fig. 1b, c, Supplementary Fig. 1a–e, Supplementary Table 1 and Supplementary data 1–**3**)  Supplementary Data 3
Genes (13): NRXN3, EGR3, IL23A, STK32A, NXPE3, IFITM2, ANKRD37, CLVS2, SMIM39, TMEM170A, EYA1, THNSL2, RHOU
